Source: Rummagene, which extracts columns of genes from supplementary tables. Genes are given as human symbols even where the study used another organism, and not in the table's order.

Genes (278): SSTR5 MIA PTGFRN HES4 HLA-DRA CANX MMP13 GPR12 RUFY2 AKT3 PES1 BTBD3 SERPINE2 TLR1 IL23A CYSTM1 RASSF4 UBE2Z PRR32 YIPF5 MT2A NPY4R CPEB2 RPS27A MYBL1 ELF3 CASZ1 YJEFN3 PLP1 MVB12B GCG NEU4 MAP1B PLAT ACADVL EIF1 SPPL3 MPRIP ZC3H8 SERPINA1 SLC20A2 RICTOR DDX4 SF3B3 NAB1 ICA1L HSD17B4 NBPF15 PRMT8 DPP8 LAMP1 MAST1 TAPBPL PCGF2 INSL5 MICALL2 SS18L2 SUPT20H AKR1B1 PSMB9 PRKCSH C10orf95 PEAR1 HLA-A SRSF9 SEMA4B FGB BEX4 PDCL3 AQP8 RPL13 GOLGA3 DIAPH2 ALDH3B2 PDLIM7 CD58 HLA-DPA1 SARDH EFR3B CEND1 CDHR2 FEM1C DDX5 ITM2B IGFBP5 PKMYT1 LCE3A ZNF425 IGSF8 TMEM41B XRCC6 GCH1 MAPKBP1 COQ3 MYO7A THEM5 CENPQ CFB FBXW12 AKAP19 RPL22L1 COL3A1 LPIN3 KCNJ9 TRAF3IP2 PHKA2 NOL8 NME2 EGLN3 SLC26A5 USP17L12 RPS27 YIPF4 LAMB3 P4HTM HINT2 SON MED24 TMEM63A PQBP1 NMD3 OAF AHCYL2 KRTAP9-4 XAGE2 CALM1 XKR6 ALDH1L1 PIM2 IGLL5 PDGFRA BAG2 ZNF704 MT1M NET1 SLC25A41 TFAM GPX3 TFRC LIX1L LRRC59 NRXN3 CD81 MT1G HBA1 RAG1 TRIM74 SOCS5 RPL18A PLAC8 DOK5 COL6A1 HLA-B ATRX SRP9 DCLRE1B RPL35 CTNND2 CHERP LIN54 PTBP1 CFAP69 SLC13A5 HIC2 RPL27A GADD45A CLDN10 EBF1 NBPF12 MICB CRYBB3 SIRPA MRFAP1 RTP5 TMEM102 FUOM CD177 UGT2B15 ETNK1 ALPL SLC25A20 MYO1A ATF6 HBA2 BARHL2 RABGGTB SULT1C3 CPNE9 FAM133A SEC61A1 TMEM86A RBM12 HNRNPC SBK2 CCDC51 VPS25 CD34 CARD14 MNAT1 DDX43 APOF CPEB4 PHYKPL SPATA2L TINAGL1 LRWD1 AKAP5 FBXO22 CRY1 EIF2A PLEKHG3 CGB2 MOCS3 AFAP1L2 TUBB2A ATP6V0B KLK12 CCDC24 MXI1 ZNF280D AGR2 BTF3 CDC42EP3 SUCO RNF138 EIF4A1 DIS3L PSMB4 PPP2R2B ARFGAP3 MSI2 LIME1 METTL23 HPGDS DNAJA4 MARK3 ZFYVE28 SSR4 SLC9A3 NKX2-4 FBXW5 BASP1 TSPAN3 DLAT S100B RAB19 PGRMC2 RPS24 CAPN10 UNC13A PDIA6 DERL3 SPATC1L CEACAM7 TM9SF4 OBSCN TXK AKAP1 PLD3 SPTBN1 MNMIP1 MICAL2 HOXB5 AGGF1 TIGIT CMC2 IFI27 PTK6 KCNK4 FRMD5 CA13 MT1A OR52L1 TGFB1 RPS20 TAS2R7 NUB1 WDR5
Column: 40478_2025_2047_MOESM2_ESM.xlsx-Suppl_Table_2-Unnamed_3

Paper: PMC12228384
